Source: Rummagene, which extracts columns of genes from supplementary tables. Genes are given as human symbols even where the study used another organism, and not in the table's order.

Genes (543): A1CF, AASDH, ABCG2, ACRBP, ACSL3, ADAM12, ADAM32, ADAMTSL1, ADIPOR1, ADPRHL1, AGBL2, AGBL3, ALDOA, ALPK1, AMY2B, ANKAR, ANKDD1A, ANKDD1B, ANKRD40, ANP32A, ANP32E, APH1B, ARC, ARHGEF16, ARMCX5-GPRASP2, ARRDC3, ASB10, ASB15, ASB3, ASCL1, ASF1B, ATAD5, ATF3, ATL1, ATP1A1, ATP5F1B, ATP6V1G2, ATXN1, AVIL, AZU1, BBC3, BCAP31, BCL2L14, BCL2L2-PABPN1, BCO1, BEGAIN, BMAL1, BOLA1, BPGM, BPNT2, BRD2, BRINP3, BSG, BST1, BTBD16, BTG2, BZW2, C19orf18, C8orf44-SGK3, CALM2, CALR, CANX, CAPN12, CAPN5, CAPN6, CAPN7, CASP8, CASZ1, CATSPERT, CCDC12, CCDC150, CCDC163, CCDC175, CCDC28A, CCDC47, CCDC83, CCND2, CCNT1, CD226, CD58, CD81, CDH4, CDKL2, CDKN1A, CDO1, CDR2L, CFAP100, CFAP20, CFAP251, CFAP70, CFL1, CHAC1, CHAF1B, CHGB, CHLSN, CHMP2A, CHST11, CIMIP5, CIRBP, CITED2, CLMB, CNBP, COBL, COG3, COL5A1, COL6A1, COLGALT2, COPG2, COQ3, CPLX1, CPT1A, CPT2, CREB3L2, CRLF3, CRTAP, CSGALNACT1, CTHRC1, CTNNAL1, CTR9, CYCS, DCTN4, DHRS7B, DIPK2A, DLL1, DNA2, DNAAF4, DNAH14, DNAJB1, DNAJB11, DNAJC18, DOK6, DPH6, DPYS, DRC9, DSCAML1, DUSP10, DYNLL2, ECT2L, EEF2, EFCAB9, EGR1, EGR3, EHD1, EIF1, EIF4A3, EIF4B, EIF4G2, ELFN1, ELOC, ENPP6, ENTREP2, EOGT, EPB41L4A, EPHA7, ERRFI1, ESR2, EZR, F10, F11, F7, FAM151B, FAM162A, FAM234B, FAM32A, FAM53C, FAM81B, FAT1, FBXL18, FBXO3, FBXO32, FBXO4, FBXO40, FBXW12, FCN3, FEM1B, FHL5, FKBP4, FMOD, FOS, FSCN1, FSTL1, FTH1, GADD45G, GADD45GIP1, GALK1, GARIN1B, GAS7, GBX1, GCA, GCNA, GEMIN2, GJB7, GLUL, GNA14, GNAO1, GNL1, GOLGA8A, GPATCH2, GPNMB, GPR160, GPR173, GPR68, GREB1, GRHL1, GTF2A1, GTF3C3, H1-0, H1-10, H1-2, H1-4, H3-7, HCN4, HERPUD1, HEXIM1, HGD, HIRA, HMBS, HMGA1, HNRNPAB, HORMAD2, HS6ST2, HSH2D, HSP90AB1, HSPA5, HSPA8, HSPA9, HSPG2, HYKK, IAH1, IER2, IFIH1, IFT81, IGFBP4, IL21R, IL7, IPO5, IQSEC1, IRS1, ITGA2B, ITGB4, JMJD6, JUN, JUNB, KCNG2, KCNIP1, KCNJ4, KCNMA1, KCTD20, KIAA1191, KLF10, KLF9, KLHL15, KLHL23, KLHL7, KLKB1, KLRG2, KPNA2, LAMB4, LAPTM4B, LBH, LIMS2, LRCH3, LRRC39, LRRC66, LRRC69, LUC7L, LUZP1, MAFF, MANBAL, MAP1A, MAPRE1, MARVELD2, MCM2, MDM2, MEMO1, METAP2, METTL16, MGST2, MICB, MKRN3, MLEC, MLIP, MOB2, MRLN, MTNAP1, MTPN, MTRFR, MXRA7, MYLIP, MYRFL, MZF1, NAIP, NAMPT, NCAM2, NCAPG, NCEH1, NDUFS3, NECTIN1, NEK10, NELFB, NEMP2, NES, NEU1, NEURL1, NEUROD6, NEUROG2, NFATC2, NFKBIZ, NFYA, NGDN, NID2, NME9, NOD1, NOLC1, NOP53, NOP9, NRARP, NUCLEOLIN, NUDCD1, NUP35, OAT, ODAD3, OLAH, OTOA, PADI6, PBLD, PCDH1, PCSK4, PDE6D, PDGFRB, PDLIM1, PDZD9, PEAR1, PEG10, PFKFB3, PHEX, PHF11, PHGDH, PIM2, PIPOX, PKM, PLAC8L1, PLBD1, PLEKHG7, PLK2, PNP, PNPLA1, POLR2A, POLR3D, PPFIBP1, PPIF, PPM1A, PPP1R15A, PPP2R2A, PRDM16, PRDX1, PRELID3B, PRH1, PRMT2IP, PROZ, PRR5L, PSMB7, PTGFRN, PTH1R, PTPN3, PXDC1, PYGL, RAB20, RAB25, RAB30, RAD18, RAD54L, RASA3, RASD1, RASGEF1A, RBPMS2, RCN3, REC114, RFC4, RGS10, RGS16, RGS2, RHO, RHOB, RHOH, RND1, RNF19B, RNPC3, RPL18A, RPL28, RPL3, RPL3L, RPS19BP1, RPS26, RPS9, RPSA, RTN3, S100B, SALL2, SAP18, SCGN, SCRN1, SDC1, SDS, SELPLG, SERPINB1, SERPINC1, SFMBT2, SFRP1, SH2D4B, SHCBP1, SKP1, SLC12A3, SLC13A3, SLC14A2, SLC16A12, SLC17A8, SLC19A2, SLC1A5, SLC1A7, SLC25A21, SLC25A33, SLC25A38, SLC2A1, SLC2A3, SLC30A3, SLC30A8, SLC35B2, SLC35D4, SLC5A11, SLC6A13, SLC71A2, SLC9A2, SLCO1B1, SMARCA5, SMU1, SNAI1, SNCAIP, SNX1, SNX18, SORCS3, SPACA7, SPARC, SPDYA, SPTY2D1, ST14, ST7L, STAG3, STMN1, STMN4, STOX2, STRIP2, SULF1, SULT6B1, SUMF1, SYT2, SYTL3, TAGLN2, TANC1, TBC1D2, TCP11, TEX14, TFRC, TGDS, TGFB2, TGIF2-RAB5IF, THBS2, TIMM10B, TM7SF3, TMBIM6, TMC5, TMED7, TMEM107, TMEM150C, TMEM183A, TMEM214, TMEM223, TMEM45B, TMEM9, TNFRSF19, TNFSF13B, TNFSF9, TOB1, TPH2, TPPP, TRAFD1, TRARG1, TREH, TRERF1, TRIM4, TRMT11, TRMT6, TRPC7, TSKU, TSPYL2, TTC14, TTC27, TTPA, TUBB4A, TUBB4B, TULP2, UBAP1, UBASH3B, UBE2L6, UBE2M, UBE2S, UCK2, UNC119B, UNC80, VEGFA, VMA12, VSX2, VWA3A, VWA5B2, WDR49, WDR74, WDR75, WNT2B, YIPF7, YPEL4, YPEL5, YTHDF1, YWHAZ, ZBTB10, ZBTB21, ZFP2, ZFP3, ZHX3, ZMAT3, ZNF117, ZNF254, ZNF304, ZNF493, ZNF512, ZNF529, ZNF567, ZNF718, ZNF778, ZNF790, ZNF850, ZNF891, ZNF93, ZRANB2
Column: mmc3.xlsx-IP_Day84-gene_name

Genes (308): A1CF, ABCA1, ABHD18, ABHD4, ACKR3, ADAMTS1, ALDOA, AMER2, ANKRD24, ANKRD40, ANP32E, AOAH, ARHGEF26, ARRDC3, ARX, ATAD5, ATF3, ATF4, ATL3, BAZ2A, BBC3, BCL9, BCO2, BEST1, BMP7, BOLA1, BPGM, BRCA1, BRD2, BTG2, C6orf62, C8orf33, C8orf44-SGK3, CALM2, CALR, CANX, CAPN5, CASS4, CBX4, CCDC12, CCDC138, CCDC73, CCN1, CCND2, CDH8, CDK16, CDKN1A, CDO1, CFAP44, CFAP70, CHCHD7, CHLSN, CHST11, CIRBP, CITED2, CLIP3, CLSTN3, CLVS1, COL6A6, COPA, CRLF3, CROCC, CRY2, CTH, CTNNAL1, CTR9, CXCR4, DBR1, DCLRE1C, DDX3X, DDX5, DNA2, DOCK6, DUSP1, DYNLL2, ECT2L, EDAR, EEF1A1, EFCAB9, EHD1, EIF1, EIF2AK3, EIF3D, EIF4A3, EIF4G2, EIF4H, ELFN1, EPHA7, ERRFI1, ESR2, EZR, FAM53C, FBXO32, FEM1B, FHL5, FIRRM, FKBP4, FTH1, GADD45B, GADD45GIP1, GALK1, GBX1, GEM, GEMIN2, GLUL, GNAI3, GOLPH3, GPLD1, GPR160, GPR61, GRM3, GTF2A1, GUK1, H1-0, H1-2, H2AX, H2AZ1, H2BC18, H2BC21, H3-7, HBEGF, HELB, HERPUD1, HEXIM1, HHLA1, HIPK3, HIRA, HMBS, HMGB2, HNRNPA1, HSP90AB1, HSPA2, HSPA5, ID2, IER2, IFT81, IFTAP, IGFBP4, INPP5D, IQANK1, IQCK, JMJD6, JUN, KCND3, KIAA1191, KLF7, KLHL15, KLHL23, KPNA2, KRABD5, KRCC1, L3MBTL4, LAPTM4B, LBH, LDHAL6A, LRRC39, LSM3, LY75-CD302, LY96, MAFF, MAPRE1, MARCKSL1, MARVELD2, MCEE, METTL23, MMACHC, MT-CYB, MT-ND1, MT-ND3, MT-ND4, MT-ND5, MT-ND6, NAIP, NDUFB10, NDUFB4, NEB, NID1, NID2, NIT2, NOCT, NPM1, NPM3, NRARP, NRG4, NUCLEOLIN, NUDT13, NUDT5, NXF1, OAT, OLAH, OTOF, PABPC1, PANX2, PCDH18, PCDH8, PDGFRB, PDIA4, PEG10, PFN1, PIGL, PIH1D2, PIM2, PIP5K1A, PJA2, PKM, PLK2, PMAIP1, PMVK, PNP, PNPT1, POLR2A, POLR2H, PRDX1, PSAP, PTPN3, PYGL, RAB3B, RAB5A, RBM47, REC114, RFC4, RGS16, RHOB, RLIM, RNF152, RNF157, RNF212B, RNPC3, RPL13A, RPL3, RPL3L, RPRD1B, RPS11, RPS19BP1, RSL24D1, RTCA, S1PR1, SAP18, SCRN1, SEMA5A, SERINC1, SFMBT1, SGK1, SHC1, SHISA2, SKP1, SLC16A1, SLC25A33, SLC2A1, SLC2A3, SLC2A9, SLC30A8, SLC44A2, SLC9A1, SMTN, SOX9, SPATA18, SPDYA, SPSB2, SPTY2D1, SQLE, SRP9, SRPRA, SRSF7, SULT1B1, SYF2, SYT11, SYT7, TAGLN2, TDO2, TEX14, TFRC, TGIF1, TMBIM6, TMEM107, TMEM79, TOB1, TPT1, TRABD2B, TSPYL2, TTC14, TUBB3, TXNRD1, UAP1, UBC, UBE2S, UGDH, UNC13A, UQCRC2, USP37, VAMP1, VCAM1, VIRMA, VLDLR, WBP11, WDR74, WNT2B, XBP1, YBX3, YIPF7, YWHAQ, ZFAND5, ZMPSTE24, ZNF274, ZNF529, ZNF718, ZNF850, ZNF92
Column: mmc3.xlsx-oRG_Day84-gene_name

Genes (34): ADAMTS18, ANXA5, BTBD8, CDH18, CHL1, CORIN, DACH2, DCC, DUSP4, EAF2, ELL2, EZR, FZD6, GPC4, HIVEP3, HPSE2, LMX1A, LRRC3B, MYL12B, PDGFD, PIM1, PRMT3, RBMS1, RSPO2, SH3RF3, SLIT1, SLIT3, SMAD9, SNAP91, SORCS2, TANC1, THBS1, TMEM45A, ZBTB46
Column: mmc3.xlsx-NPCinS_Day14-gene_name

Genes (91): ABCA1, ADAMTS1, BBC3, BEST1, BOLA1, BPGM, BRD2, BTG2, CALM2, CALR, CCDC138, CCN1, CHMP2A, CHST11, CIRBP, COL6A6, CRLF3, CTR9, CXCR4, DLL1, DUSP1, EHD1, EIF4A3, EIF4G2, ENC1, EZR, FAM53C, FBXO32, GADD45GIP1, GALK1, GLB1L2, GLUL, GREB1, H1-0, H1-4, H1-5, HBEGF, HEXIM1, HMBS, HSP90AB1, HSPA5, HSPA8, IL1RAPL2, INTU, JMJD6, KCND3, KLF7, LDHAL6A, LRRC69, MARCKSL1, MCL1, MT-ND5, MT-ND6, NDRG1, NR4A3, NUDT15, OAT, PEG10, PIPOX, PLK2, PNPT1, PRDX1, RB1, RPL3, SASH1, SDE2, SHB, SKP1, SLC25A16, SLC2A3, SLC30A8, SLC35B2, SMC6, SPDYA, STMN1, SYF2, SYT11, TBR1, TEX14, TG, TMBIM6, TP53I11, TRIM62, TSLIG1, TUBB3, TUBB4A, TXNRD1, WDR74, WNT2B, YWHAQ, ZFP2
Column: mmc3.xlsx-NPCinS_Day84-gene_name

Genes (171): ABCG1, ADPRHL1, ADRA2A, AK8, ALDOA, ALDOC, ALPK1, AMPD1, ANP32E, APOL1, APOL5, ARC, ARL9, ATP6V1G2, AUNIP, AZIN1, BTG2, C1QTNF1, C5orf47, C8orf88, CA11, CANX, CASS4, CATSPERT, CCDC157, CCDC192, CCN1, CD226, CD58, CD81, CDH8, CDKN1B, CENPM, CENPO, CFAP100, CFAP92, CITED2, CLIP3, CRYBA1, CXCR4, DDX3X, DDX6, DEPP1, DHCR24, DHCR7, DNASE1L3, DPYSL2, ECT2L, EEF2, EGR1, EIF1, EIF4A3, EIF4B, ELOVL5, ELOVL6, EPM2A, EZR, F10, FAM227B, FBXW12, FCGRT, FDXR, FEM1C, FOS, FOSB, FTH1, GADD45GIP1, GALK1, GEMIN2, GPR160, GPR39, GRK7, H1-0, H1-4, HGSNAT, HIF1A, HMGCR, HMGCS1, HNRNPA1, HSP90AB1, HSPA9, HSPB8, IFT81, IFTAP, IGSF1, IL1RAPL2, KASH5, KCNE1, KCNG2, KCNQ1, KCTD8, KDM3A, KIF25, KLF7, KLKB1, LAMP2, LDHAL6A, LDHC, LGALSL, LINC02798, LSS, MASP2, MCM9, MKRN1, MMRN2, MNT, MSMO1, MVD, MVK, NAPA, NDST3, NDST4, NDUFB4, NEK10, NIT2, NONO, NPAS4, NPM1, NSDHL, OIT3, PANK3, PCSK2, PDE6D, PEG10, PER1, PEX11G, PHF11, PLK2, PNP, PPP1R15A, PPP2CA, RGS2, RIPOR3, RPGRIP1L, RPS26, SCD, SCRN1, SERPINB1, SIMC1, SLC22A11, SLC25A21, SLC2A3, SMG8, SNAI1, SNX24, SPNS3, ST14, STMN1, SUSD5, SYTL3, TCP1, TEX14, TIMM10B, TM4SF20, TMBIM6, TMC2, TMEM107, TMEM255A, TRIB2, TRPC7, TUBB4A, UBC, UBXN8, USP50, VEGFA, WDR74, YPEL5, YWHAQ, YWHAZ, ZFP2, ZNF850
Column: mmc3.xlsx-CN_Day84-gene_name

Genes (36): ADAMTS18, AGBL1, ANKFN1, BMP7, CDH11, CRY1, CSMD2, DLC1, ETV5, FAM149A, GLI2, KCNIP4, LASP1, NCKAP5, NIM1K, NOL4, NOS1AP, PARM1, PAX6, PLD5, PLEKHG1, PPARGC1B, RBFOX1, RSPO2, SDK2, SEZ6L, SGCZ, SH3RF3, SLC7A11, SMAD3, SPON1, SULF1, SYN3, TIAM1, TMEM135, TRABD2B
Column: mmc3.xlsx-PNCR_Day14-gene_name

Genes (40): ADAMTS18, APOLD1, BORA, CCN1, CDC25C, CDCA8, CDH18, CORIN, DCC, DLG2, DUSP4, ELL2, ETV5, EZR, FAM117A, FDFT1, GRIK1, GRIP2, HIVEP3, HOMER1, HPSE2, KIF18B, LATS2, LMX1A, NDC80, NTRK2, PDE3A, PPP1R16B, RARB, RBMS1, RELB, RSPO2, SAMD5, SLIT3, SORCS2, SPRED2, SULF1, TENM2, VAT1L, WWTR1
Column: mmc3.xlsx-NPCinG_Day14-gene_name

Genes (255): ABCA1, ABCG5, ACTB, ADPRHL1, AK5, AK9, ALDOA, ANK1, ANKDD1A, APH1B, APOL1, ARC, ATF3, ATP6V1G2, BBC3, BLM, BPGM, BPNT2, BRD2, BRPF1, BRWD3, C2orf66, C8B, C8orf44-SGK3, CALR, CAMKV, CANX, CAPN6, CAPS2, CASS4, CATSPERT, CCDC12, CCDC138, CCDC73, CCDC77, CCN1, CCND2, CD81, CDH8, CFAP20, CFAP70, CHMP2A, CHST15, CIRBP, CLOCK, CLU, CMYA5, COL5A1, COL6A6, CRLF3, CSDE1, CTHRC1, DCAF4L1, DCLRE1C, DHRS7B, DISC1, DNAH11, DNAJB11, DPH6, DPP6, DPY19L2, DRC9, DSCAML1, DUSP1, DUSP10, DYNLL2, E2F7, EEF2, EGR1, EIF1, EIF4A3, EIF4B, EIF4G2, EIF4H, ERRFI1, ESAM, ETV3, F10, F7, FAM162A, FAM53C, FBXO22, FEM1B, FIRRM, FOS, GADD45B, GADD45GIP1, GALK1, GEM, GEMIN2, GHITM, GJB7, GLRA1, GLUL, GNL1, GPATCH2, GPR160, GRIK3, GSTM3, H1-10, H1-4, H2AZ1, H2BC18, HACE1, HERPUD1, HEXIM1, HHLA1, HIGD1C, HIVEP3, HNRNPA1, HSP90AB1, HSPA5, HSPA8, ID2, IER2, INTU, IQCK, ITGA10, JUN, KCND3, KIF25, KLF7, KMT5A, LBH, LCT, LDHAL6A, LDHC, LINGO1, LMO7, LRFN2, LRRC39, LRRC55, LRRC69, MAP1A, MARVELD2, METAP1D, MKRN1, MKRN3, MSANTD2, MT-ND3, MT-ND5, MT-ND6, MYO5B, NEB, NEU1, NIBAN3, NIT2, NUAK1, NUCLEOLIN, OSER1, PDE1A, PDGFRL, PDPN, PEG10, PIK3CD, PIPOX, PJA2, PLK2, PNMA8A, PNP, PNPLA1, POLR2A, PPM1A, PPP1R15A, PPP1R26, PPP2CA, PROZ, PRPS1, PSD, PYGL, REC114, RFC4, RFWD3, RGS2, RHOB, ROPN1L, RPGRIP1L, RPL3, RPL4, RPS19BP1, RPS20, RSL24D1, SASH1, SCFD1, SDE2, SELPLG, SERPINB1, SERPINC1, SGK1, SLC17A7, SLC17A8, SLC25A21, SLC25A44, SLC2A1, SLC2A3, SLC3A2, SLC7A11, SMC1B, SNTG2, SPARCL1, SPDYA, STMN1, SUCLA2, SULF1, SYT11, SYT2, TEX14, TG, TGFB2, TKTL1, TMBIM6, TMEM107, TMEM150B, TMEM267, TMSB15B, TNFRSF11A, TNFSF13B, TNFSF9, TOB1, TPM3, TPTE2, TREH, TTC14, TUBE1, UAP1, UBC, UBXN8, UNC119B, UNC5A, UNC5C, UNC80, USP8, VAMP1, VEGFA, VIRMA, VPS35L, WDR19, WDR74, WNT2B, YIPF7, YPEL4, YTHDF1, YTHDF3, ZHX2, ZKSCAN8, ZMAT4, ZMPSTE24, ZNF215, ZNF431, ZNF583, ZNF66, ZNF677, ZNF695, ZNF730, ZSCAN5A
Column: mmc3.xlsx-NPCinG_Day84-gene_name

Genes (8): ADAMTS18, CFAP77, FAM117A, NAV2, PALM2AKAP2, PPP1R16B, SDC2, SYNJ2
Column: mmc3.xlsx-RG_Day14-gene_name

Genes (130): ABCB5, ACSL3, ADAMTS18, AK5, ALDOA, ANP32A, ANTXR1, ARG1, ARHGDIA, ARHGEF26, ARL4D, ARRDC3, ATAD5, ATP5F1B, AUNIP, BHLHE40, BPGM, BRIP1, BSG, C4orf51, CALR, CANX, CASC3, CASS4, CATSPERT, CCDC138, CDKN1A, CFAP44, CFAP70, CMYA5, COL6A6, CPT1A, CTHRC1, CXCR4, DLL1, DOCK5, DSCAML1, EIF1, EIF4A2, EIF4A3, ELFN1, FANCA, FBXW12, FEM1C, FHL5, FKBP4, FOS, FTH1, FYB2, GAPDH, GINS1, GLRA1, GNAO1, H1-0, H2BC5, HEXIM1, HIF1A, HK2, HMGB2, HPF1, HSP90AB1, HSPA5, HSPA8, HYKK, IQCK, ITIH2, KDM3A, KIFBP, LETM2, LGALS8, MAP1A, MAPRE2, MARVELD2, MCM9, MEF2D, METTL21A, NADK2, NEK10, NME9, NR1D1, PALM3, PDGFRB, PEA15, PEG10, PGK1, PJA2, PNP, POLR3D, PON3, PROZ, PRSS51, PTK7, PTPRN2, RBM47, RIPOR3, ROPN1L, RPL3, RPS11, RPS18, SCARB2, SERPINE3, SGK1, SLC17A8, SLC25A21, SLC2A1, SLC2A3, SLCO1A2, SPDYA, ST14, STRAP, SYTL3, TIMM10B, TKT, TM4SF20, TOB1, TXNRD1, UBASH3B, UBC, USP50, WNT2B, WNT7A, YBX1, YIPF7, YTHDF1, YWHAQ, YWHAZ, ZFP37, ZNF512, ZNF850, ZRANB3
Column: mmc3.xlsx-RG_Day84-gene_name

Genes (22): AGBL1, CORIN, DSCAM, ELAVL3, ELL2, EPHA2, EPHA5, GDPD5, GLIS3, MPPED1, MSI2, MTCL1, MYT1, NMNAT2, NXPH1, RSPO2, SLC17A6, SMAD3, SRRM3, SULF1, TENM2, TENM3
Column: mmc3.xlsx-ChPMZ_Day14-gene_name

Genes (83): ACSL3, ADAMTS18, AGMO, ANP32A, ARC, ARHGAP18, ATP5F1B, ATP6V1G2, BBC3, BRD2, C8B, CANX, CATSPERT, CCDC192, CCND2, CFAP92, CFL1, CMYA5, CNTN6, COPG2, CRLF3, DCBLD2, DDX6, DENND2A, DHCR24, DLL1, DUSP5, EEF2, EIF4A3, EIF4B, ENC1, EOMES, EZR, FIGN, FOS, FTH1, GAD1, GADL1, GCNT2, GINS3, GPR160, GREB1, GRIA4, H1-0, H2BC21, H3-7, HNRNPA1, HSP90AB1, IGFBP5, IKZF3, IL1RAPL2, JUN, KASH5, KIAA1191, LRRC55, MLIP, MRAP, NDRG1, NPTX1, PAPPA2, PCDH7, PEG10, PLD5, PLK2, PPP1R15A, PRDX1, PROX1, RBMS3, RND1, RNF152, SAMD5, SLC17A7, SLCO1A2, SPATS2L, SPSB2, SVEP1, SYT11, TENT5A, TFRC, TOB1, TRIM36, TTLL10, ZBTB10
Column: mmc3.xlsx-ChPMZ_Day84-gene_name

Genes (104): AKAP17A, ALAS1, ALDOA, ASB3, ATP1A1, AUNIP, BCAP31, BRD2, BTG2, C1orf198, C8orf44-SGK3, CALR, CCNYL1, CHMP2A, CHMP4B, CIRBP, CLIP3, CLIP4, CMYA5, COL16A1, CRLF3, DCDC2C, DNAJA1, DUSP10, EEF2, EGR1, EHD1, EIF4A2, EIF4A3, EIF4B, EIF4G2, EIF5, ELF1, ELOVL6, ERRFI1, EZR, FAM162A, FAM199X, FAM53C, FEM1B, GALNTL6, GAPDH, GCK, GLRA1, GLUL, GPC5, GPR160, GRAMD2A, H1-0, H2BC21, H2BC6, HEXIM1, HMGA1, HSP90AB1, ID2, JMJD6, JUN, KCNJ9, KIAA1191, LAPTM4B, LBH, LDHAL6A, LYPD1, MARCHF4, MAT2A, MCCC1, MEF2D, MKRN3, NASP, OTOA, PEG10, PKM, PPP1R10, PPP2CA, PRELID3B, PRKAR1A, PROS1, RND1, RPS5, RPS9, SKP1, SLC16A1, SLC25A16, SLC2A1, SLC2A3, SPDYA, SPMIP6, SPSB2, STMN1, SYT11, SYTL3, TFRC, THEMIS, TMBIM6, TOP6BL, TUBB4A, TUFT1, UAP1, UBE2M, VEZF1, VPS13C, WDR74, ZNF117, ZNF384
Column: mmc3.xlsx-ULNa_Day84-gene_name

Genes (53): APH1B, ARHGAP26, ATL1, BCAS4, BRD2, C8orf44-SGK3, CALR, CHMP2A, CIRBP, CLMB, CNTN1, COL5A1, CRLF3, CTR9, DPH6, DPY19L2, ECT2L, EGR1, EIF4A3, EIF4G2, EZR, GABRB1, GJB7, GPR160, GRIN2B, H1-0, HSPA5, HSPA9, ITGB4, KCND3, LARP1B, MED23, MSH6, MT-ND5, NID2, PEG10, PKNOX2, PLK2, RBFOX1, RND1, RNPC3, RPS9, SCRN1, SLC2A13, SLC45A2, SPDYA, STMN1, SYT11, SYTL3, TKTL1, TMBIM6, ZDHHC16, ZRANB2
Column: mmc3.xlsx-IPinS_Day84-gene_name

Paper: PMC11411306 (part 2 of 2)
